Paper: PMC11018528 (part 2 of 2)
Gene lists read by software from the paper's tables and supplementary files (Rummagene). Names were converted to human gene symbols, whatever the organism studied; row order is not kept.

Column: 41588_2024_1688_MOESM4_ESM.xlsx-Supplementary_Table_4-Unnamed_17
Genes (92): CACNB2, RBPMS2, SORBS2, RASL12, KLHL23, CACNA1A, C1QTNF1, NUDT4, PPM1L, ADIRF, ISYNA1, ARPC1A, LBH, NBEAL1, NOL3, AKAP1, SMARCD3, CDH6, KIAA0040, RERGL, CABIN1, RCAN2, MYH11, NT5DC2, HAPLN2, CASQ2, MID1IP1, CABP1, MICAL1, KCNAB1, NRIP2, SLC8A1, ADAMTS10, NTRK2, COXFA4L2, BCAM, DMPK, FBXL13, PLN, CRIP1, PRPH, NTRK3, PABIR1, HRC, HSDL2, UBA2, GLDN, LDB3, KCNA5, CCDC3, NMNAT2, SORT1, MEF2B, NRGN, HRH2, SEPTIN4, ATP1A2, ROCK1, MAPRE2, PPP1R1A, MUSTN1, TBX2, MGST3, SGCA, PPP1R14A, SERPINI1, MYOM1, PTP4A3, FRZB, SNTA1, SLC2A4, SEPTIN7, THRA, ARHGEF25, PDE5A, NET1, CACNA1H, HACD1, CAP2, WFDC1, MYL9, PPP1R12B, KANK2, SLC38A11, WTIP, IRAG1, DSTN, ARHGEF17, COX4I2, HCFC1R1, CAMK2G, MAP3K7CL

Column: 41588_2024_1688_MOESM4_ESM.xlsx-Supplementary_Table_4-Unnamed_18
Genes (94): FHL1, DPY19L2, TMEM119, PARM1, SMIM10, PRKAR2B, CCDC71L, CCL19, ANGPT1, AOC3, PLPPR4, PAPPA2, FAM13C, SORBS3, SDC2, CLSTN2, DES, DACT1, NOTCH3, ABCC9, HSPB6, CHSY3, FFAR2, CNR1, ANKRD33B, SLIT3, IGFBP5, OLFML2B, VGLL3, TTLL7, CDH16, SOCS1, PDE5A, PPP1R12A, SEPTIN8, ADAMTS10, SLC1A2, CCL26, GORAB, TGFBI, ECRG4, HSPB2, CH25H, HAS2, DEPP1, TAGLN, ARHGAP15, TPPP3, AGT, NR2F2, PHYHIP, STEAP4, CSGALNACT1, ANGPTL1, MRGPRF, EDIL3, ISYNA1, PPP1R14A, IKZF4, NMD3, UBR1, LMCD1, PCSK1N, GGT5, SYNPO2, SNTA1, CCDC102B, TBCC, SCN4B, ADGRL3, ADISSP, IRAG1, PELI2, SEMA4C, RDH5, HSPB7, DMRT3, EN1, NPY1R, CD4, TMEM176A, GUCY1A2, ARHGAP1, INMT, LMOD1, SEPTIN7, PCDH9, LGI4, REM1, TLE2, BATF3, SMARCD3, FHL5, SUSD2

Column: 41588_2024_1688_MOESM4_ESM.xlsx-Supplementary_Table_4-Unnamed_19
Genes (86): FFAR2, ABCC9, SELENBP1, FAM162B, MYO1B, INAFM1, PTEN, SEPTIN4, NOTCH3, PCK1, S1PR3, BRD2, PTH1R, CCDC102B, POU3F1, HEXIM1, ADCY6, PLCL1, STEAP4, ING1, SLC38A11, TESC, DPY19L2, INTS6, RDH5, COL18A1, RGS5, EBF2, AGTR1, COL5A3, HES7, ANGPTL4, SPECC1, ITGA7, GUCY1B1, IER5L, THBS4, GPRIN3, HNRNPU, EPB41L1, TBCC, ASXL1, DCBLD1, HIGD1B, COL23A1, AGAP2, PNMA1, LZTS1, APBB2, KCNJ8, PLEKHG6, VIPR1, ARHGEF17, DAAM2, CDC42EP4, COXFA4L2, SERTAD3, SCN4B, LRATD1, ATP1B2, FRMD3, GUCY1A2, CYGB, MEF2C, TNS2, SYP, WDFY2, FUS, KLHL23, FKBPL, RGS16, SEPTIN7, P2RY14, ARL4D, ADISSP, TMEM74B, AVPR1A, RASD1, MAFA, COL25A1, HRC, COX4I2, TRPC6, DMRT3, ZNF574, ANO3

Column: 41588_2024_1688_MOESM4_ESM.xlsx-Supplementary_Table_4-Unnamed_20
Genes (98): CSF3, TSPAN7, CNKSR3, RAPGEF5, ARPC1B, LCN10, ASPH, ELOVL7, FOXF1, PLVAP, COL15A1, PRCP, SCARF1, HLA-E, MMP1, KITLG, STARD4, SLCO4A1, ST3GAL6, SLC12A6, PCDH1, SHROOM4, TMEM273, TNFRSF14, DRC11, PRSS23, CLDN15, VWF, STARD8, NDRG1, PDIA5, TNPO1, DOC2B, ADAMTS9, GIT1, EPB41L4A, MIER2, FBXO31, AK1, PRXL2B, SPAG9, EHD4, RAI14, OLFM1, RAMP3, FGD5, TLL1, FAR2, SLC9B2, AGAP3, EVA1C, RALGAPA2, SERPINE1, LPCAT4, LRRC1, MAPK11, MAP3K11, ACKR3, RAPGEF4, ENG, CCL14, SELP, ADSS2, ABI3, CSF2RB, TNFRSF6B, CPXM2, SQSTM1, ACKR1, CDC37, KCNN2, LCN6, UPP1, CCDC69, TSHZ1, KLF7, JAG1, SELE, TACR1, ARHGAP31, FHIP1B, ZNF385D, HIPK3, MED24, ATP1A1, MSN, HOXB9, GFOD1, ECE1, C2CD2, AQP1, NOS3, TPM3, MEOX1, TBC1D2, TMCC2, NEURL1B, PDE10A

Column: 41588_2024_1688_MOESM4_ESM.xlsx-Supplementary_Table_4-Unnamed_21
Genes (84): BMPR2, BTNL9, LUZP1, RUNDC3B, ELOVL3, CFAP20, CRACDL, HECW2, HBEGF, ADRB2, TNFSF9, HOXD1, POLR1G, SOCS3, LIPE, HDDC3, DDX23, B3GNT5, LRG1, ASXL1, TNMD, TMEM88, KBTBD2, SSH1, PIK3R3, RAPGEF3, KRABD2, TNFRSF10D, TRIM25, CYTL1, CCDC178, TRIM16, HOXB4, RALGDS, RBP7, CCDC85A, RUMY1, NOSTRIN, SCARB1, ERI1, GPIHBP1, RAPGEF4, AQP1, TBC1D30, PATL2, TIFA, PALMD, GATA2, SNAI1, KIF25, ACACB, HOXB3, MLKL, GPR146, ZNF608, DLL4, CD34, CASKIN2, LPAR6, SCN4A, CA4, FAM110D, CACHD1, PCDH17, C9orf40, CDC27, NSUN6, AQP7, ANAPC13, RND1, MCF2L2, PPM1D, TPO, LIFR, BST2, DEDD, GJA1, TMEM70, ELOC, CD300LG, TLR4, NOTCH4, SOX7, CD36

Column: 41588_2024_1688_MOESM4_ESM.xlsx-Supplementary_Table_4-Unnamed_22
Genes (97): FAM107A, GRPEL2, KCTD12, PLPP1, CD55, GABARAPL2, LTC4S, FES, THSD7A, SEMA3G, RAMP2, RASGRF2, ARPC5L, GIPC2, RHOB, PALMD, RPGR, PIK3C2B, BMX, MMRN2, CLEC14A, CDA, MYRIP, RALB, ICAM2, GMNN, KCNJ2, ITPRID2, NEDD9, SULF1, TM6SF1, ENPP2, DKK2, GPIHBP1, ACE, CYYR1, ADIPOR2, SOX17, CCL8, CTTNBP2NL, RPS6KA5, GJA5, FAM135A, PLLP, ARID5A, NHERF2, TEK, HEY1, IFI6, VEGFC, PPM1D, CDC42BPA, EGFL8, MCTP1, GARRE1, PTPRB, ARL2BP, TIFA, PCSK5, CLDN14, MRPL33, SOS1, MAST4, CAPZA2, SYNJ2, SLC45A4, DIPK1B, ABLIM3, NOS3, ASRGL1, SYT1, MMP28, PELI1, XAF1, IRAK2, PTPRM, ARL15, EFNB2, TSPAN2, LPCAT2, PNP, SWAP70, IGFBP3, JAG2, RNASE1, DOCK9, CCDC85A, FAM90A1, FAM124B, DEPP1, TOX2, PLCB4, SRP14, STK38L, IFI44L, KCNN3, PIK3R3

Column: 41588_2024_1688_MOESM4_ESM.xlsx-Supplementary_Table_4-Unnamed_23
Genes (100): CDH13, KCNN2, CYP1A1, MGST2, SLC12A7, ESM1, ARPC1B, ENG, TSPAN14, EDC3, CDC37, BCL6B, MAPK12, TMCC2, NR5A2, PLXNA2, GSDMD, TMEM255B, PDCL, C2CD2, DYSF, RASSF2, JDP2, TP53I11, KDR, ABLIM2, ARRB1, ANGPT2, LNX1, SLC17A5, PLVAP, SHANK3, PIR, EID3, SQSTM1, GRPEL2, ZNF71, SMAD6, ZSCAN31, ARHGDIA, CMTM8, OSGIN1, TIPE1, MLEC, ZNF366, HOXB6, MCF2L, PDE2A, PRXL2A, AFAP1L1, CLDN23, FAM167B, IL3RA, SIN3B, ANGPTL2, TSHZ1, COLGALT1, EFNB1, TM4SF18, KIFC3, PXDN, GSR, MECOM, RASIP1, GRAP, RASGRF2, TAOK2, EPHX1, CALCRL, NDST1, LXN, VWA1, GBE1, ADAMTS7, NAV1, ATP11A, SMAD1, SEC14L1, SEMA6B, ANKRD11, SH3TC1, NQO1, SOX18, CPLX1, GALNT18, F2RL3, ST6GALNAC3, KCNJ15, RFLNB, RAB12, ZC3H12C, TNPO1, DOCK9, TUBA1B, DOCK6, SEMA3F, ECE1, UBE2J1, HLA-A, PDGFB

Column: 41588_2024_1688_MOESM4_ESM.xlsx-Supplementary_Table_4-Unnamed_24
Genes (92): IRF8, STMN1, MYCN, GLIS3, CHRDL2, DHODH, BMP2K, PROX1, NBN, NOD2, DTX1, PRKCZ, FLRT2, ZNF704, HEY1, B3GNT7, PCSK6, PAQR3, ACKR2, EGLN3, C6orf141, AZIN2, KLF6, NHSL1, STOX2, NTAN1, MSMP, SCN3B, PSEN2, STAB2, HDIP1, BICD1, MMRN1, SMC4, SLC41A1, PLA1A, SH3BGRL2, FAM174B, NPEPPS, NINL, RAI14, ZDHHC14, NANP, BAALC, PGM2L1, LRRC15, NFATC1, TCFL5, SLC7A1, KBTBD11, NEO1, SNCA, RASGRP3, OSBP2, TTN, RAB32, NARF, GPRC5B, STK32B, SEMA3D, VPS35L, TIPE3, SEPHS1, CYLD, CCDC141, TGFB2, IQCK, CNKSR3, SIRPA, TMEM120A, HHEX, LYVE1, PPFIBP1, ZFPM2, ZNF71, GOPC, LATS2, SEMA3A, ARL4A, SMAGP, KLHL4, MRC1, NXN, NFAT5, ANKRD1, PKHD1L1, FAM171A1, EXOC6, SNTG2, P4HA3, PIEZO2, SIN3B

Column: 41588_2024_1688_MOESM4_ESM.xlsx-Supplementary_Table_4-Unnamed_25
Genes (91): SEMA3A, ASGR1, PKHD1L1, WFS1, TRIOBP, PLSCR4, STON2, SELENON, F8, SLC16A11, BTBD3, ADAMTS6, SLC24A1, NT5E, ADGRG3, SLC27A3, CCL21, GPM6A, STAB2, PALD1, RAB11A, ECSCR, PGM5, MPP7, MYCN, RASSF9, SMYD2, PROX1, KCTD17, SLCO2B1, IL7, MSMP, POLR2L, PARD6G, BCL7C, FLT4, SLC26A4, TRMT9B, EFCC1, PRKAR1B, KLHL4, RELN, MMRN1, CRTAC1, CPNE5, MRC1, ACKR2, RAMP2, CAVIN2, PLIN5, SCN3B, HYAL2, MEGF6, LYVE1, S100A10, C20orf204, SNCG, NTS, SCN3A, TBX1, HRCT1, VPS35L, LRMDA, GJC2, DPP4, SRGAP3, SHC1, THEM6, ITGA9, SNX2, ART4, KBTBD11, GUSB, KANK3, ATP5F1E, REEP1, CCDC141, EXOC3L1, ZNF467, AGFG2, IARS2, DPEP2, STXBP6, PEPD, EFEMP1, PALM, SCNN1B, DMTN, DIPK2B, TSPAN18, GFUS

Column: 41588_2024_1688_MOESM4_ESM.xlsx-Supplementary_Table_4-Unnamed_26
Genes (88): EVL, BCL11B, PBX4, MALT1, NR3C1, CEMIP2, PIK3R1, SFMBT1, LMNB1, CD40LG, HNRNPLL, WIPF1, TRABD2A, IPCEF1, AP3M2, CD6, TNFSF8, GPR171, FYB1, NCMAP, STT3B, SESN3, HMGB2, MDM4, TRAT1, JOSD1, SEMA4D, TESPA1, RESF1, TACC3, BTG1, CENPC, PHTF2, BICDL1, BMI1, LEPROTL1, BLTP1, ICOS, MTERF4, CD28, SFXN1, ANKRD12, FKBP5, CD5, AKNA, SARAF, KAT2B, RCAN3, PASK, ADAM23, N4BP2, CD247, CTLA4, BRD1, STK4, CRYBG1, CCR4, GNAO1, PCNX1, FYN, SC5D, PGGHG, BATF, PPP2R5C, MTFP1, ITPRIPL1, PIK3IP1, ATG2A, ITK, SETD2, HERPUD2, RNF19A, METTL4, SELL, SMCHD1, CCNH, CNOT6L, BRD9, SATB1, DOCK10, TXNIP, OXNAD1, EML4, ZNF831, DGKA, IQGAP2, MRPL1, RORA

Column: 41588_2024_1688_MOESM4_ESM.xlsx-Supplementary_Table_4-Unnamed_27
Genes (86): RCAN3, STAT4, DGKA, KIAA0319L, EML4, IL18RAP, LAX1, ATM, BICDL1, IL2, HPGD, JAML, CCR4, SNX20, TTC39C, IL18R1, PRKCQ, PDE4D, ELOVL6, PIM2, SATB1, CASP8, SESN1, HNRNPUL1, MTFP1, LTB, BRD9, KIF5C, KLRB1, SMCHD1, SPOCK2, FYB1, MARCHF9, TRAT1, CD28, SARAF, MGAT4A, GPR171, ZBTB25, MPZL3, RUNX2, OXNAD1, TRABD2A, ZNF831, CD40LG, BMI1, CTLA4, P2RY8, IL7R, RGS14, GPSM3, CD96, ICOS, ODF2L, ANKRD12, ZC3H12D, TNFRSF18, PIK3IP1, CAMK4, BCL11B, CD6, PDE3B, MAP3K4, CCR6, RORA, MYBL1, LEPROTL1, ADAM23, PASK, PBXIP1, PGGHG, GNG2, TNFRSF25, PBX4, CD5, CD2, TNFSF8, TSC22D3, TESPA1, DPP4, NCOR2, GCSAM, IKZF1, UBASH3A, PPP2R5C, RNF157

Column: 41588_2024_1688_MOESM4_ESM.xlsx-Supplementary_Table_4-Unnamed_28
Genes (89): TBX21, PIP4K2A, RAB27A, GZMM, LEPROTL1, METRNL, MATK, CD8A, ITGAL, LIMD2, APMAP, STAT5B, PRF1, SLAMF6, ZAP70, ITGA4, SAMD3, LYAR, HERPUD2, GGA2, PPP2R5C, PLCXD2, TRAT1, SEMA4D, CST7, IFNG, CMC1, CEMIP2, DCP1B, CNOT6L, MAP4K1, CD84, GALNT11, LAG3, BICDL1, GZMK, FAM53B, WHRN, LAX1, AKNA, TUBA4A, IRAG2, CD28, KLRG1, KLRK1, DTHD1, SH2D2A, FYN, RASGRP1, LMNB1, TNFRSF9, SLA, ARAP2, SARAF, EOMES, CRTAM, CDC42SE2, PTPN7, RNF166, LYST, CD8B, SMCHD1, SFI1, PIK3R1, KLRC4, TGFB1, KLRC3, PRKCQ, DGKA, GPR18, ATXN1, RASAL3, ZNF80, SLFN12L, PYHIN1, CD27, AOAH, ABHD17A, GZMA, TIGIT, FCRL3, CD6, CD5, WIPF1, PASK, MRPL1, NKG7, OSBPL7, SH2D1A

Column: 41588_2024_1688_MOESM4_ESM.xlsx-Supplementary_Table_4-Unnamed_29
Genes (85): ATP8A1, KLRC4, C9orf78, JAML, LYAR, SASH3, PSTPIP1, SPN, SH2D2A, KLRK1, APBA2, CTSW, GZMM, SLA2, SAMD3, GFI1, DENND1C, SLFN12L, DOCK10, SLF1, AKNA, FASLG, LEPROTL1, CXCR6, SLAMF6, GPR155, BRD9, CD8B, IL2RB, GNLY, CD8A, GZMB, KLRD1, PARP8, NCOR2, KLRC1, THEMIS, TSEN54, AOAH, RAB27A, ZBTB25, ZBED2, GRAP2, WHRN, LCK, PGK1, SARAF, IL18RAP, LAG3, ZAP70, LAT, ATP7A, TBC1D10C, XCL1, OXNAD1, CD3E, BIN2, CAMK4, CD7, TBX21, C16orf54, PRF1, SNAI3, KLRC3, GZMH, CD3G, CD27, KLRC2, CHST12, CD226, FXYD7, GCHFR, CD3D, CRTAM, PDCD1, ITGAL, SCML4, EMB, NELL2, PRKCQ, UBASH3A, PPP2R5C, MAP4K1, RNF166, PTPN22

Column: 41588_2024_1688_MOESM4_ESM.xlsx-Supplementary_Table_4-Unnamed_30
Genes (69): KCNA3, NKRF, NECAP1, TAGAP, SEMA4D, TMEM71, ZBED2, KLRK1, CXCR6, SAMD3, GNG2, ZC3H12D, SH2D1A, TXK, IL18RAP, CCR6, OXNAD1, LAX1, XCL2, ICOS, ITK, GZMA, EPG5, TNFSF14, GBP5, STK17A, PPP1R16B, CTSW, CRTAM, XCL1, THEMIS, PPP1R2C, LAG3, STK4, PARP8, NSMCE3, DOK2, CDC42SE2, BRD9, CNOT6L, PTPN22, EML4, CCL5, SPN, EOMES, OASL, ATG16L1, PPP2R5C, BCL11B, IFNG, GPR18, IL2, SCML4, CXCR3, KLRC4, ZNF683, C21orf91, IL21R, SMCHD1, TSPYL2, ZC3HAV1, CYTIP, JOSD1, HCST, CCNH, TBX21, FASLG, HERPUD2, GZMH

Column: 41588_2024_1688_MOESM4_ESM.xlsx-Supplementary_Table_4-Unnamed_31
Genes (88): GZMM, RASAL3, NLRC3, HSH2D, SORL1, ABHD17A, MYO1F, TBC1D10C, SLAMF6, TXK, YPEL1, KIR3DL2, GZMH, CD247, TMIGD2, SASH3, GZMA, SH2D2A, PIP4K2A, SLFN13, LILRB1, LGR6, FAM53B, ZAP70, IKZF2, ITGAL, CEP78, CTSW, EPG5, CST7, FCRL3, ADCY7, CD300A, MRPL10, B3GAT1, FCGR3A, NME8, KLRG1, ITGB2, DTHD1, CMC1, CLIC3, PLCB2, PYHIN1, LYAR, FGFBP2, TBX21, DENND1C, ZBP1, GRK2, JAKMIP1, SELPLG, CCL5, SH2D1B, KLRF1, KIR2DL4, GNPTAB, MATK, CHST12, DIP2A, ITGAM, GK5, PPIL2, AKNA, SLA2, NKG7, BTN3A2, HCST, CD244, PRF1, KLRD1, CARD11, GZMB, PAXX, LYST, GTF3C1, SLA, MPHOSPH9, SAMD3, RNF166, LMNB1, IL2RB, S1PR5, GNLY, MCTP2, EOMES, FGD3, APMAP

Column: 41588_2024_1688_MOESM4_ESM.xlsx-Supplementary_Table_4-Unnamed_32
Genes (90): ITGAM, SLFN13, GPR18, CMC1, IL2RB, ADGRG3, HSH2D, TMIGD2, CLIC3, CHST12, TKTL1, TOX, NCBP3, CRCP, GZMK, BIN2, AOAH, GZMA, EOMES, SASH3, CRTAM, APOBEC3G, IL12RB1, KLRC1, IRAG2, GLCCI1, XCL2, YPEL1, HELZ, KLRD1, AGTPBP1, PIK3CD, LAT2, MATK, CCSER2, GZMM, RIN3, PRF1, GNLY, PTGDR, SORL1, DPP8, CD160, SUPV3L1, ICAM3, GRK2, ALOX5AP, TOX2, APMAP, GNPTAB, XCL1, GNG2, TIGIT, ADGRE5, ZBP1, NLRC3, NCR1, S1PR5, METRNL, CD244, DGKZ, LMNB1, CNR2, MCTP2, TNFRSF18, KIR2DL4, KLRF1, IL18RAP, GZMB, CEMIP2, TBC1D31, NKG7, KLRC3, SAMD3, CTSW, IL12RB2, TNFSF4, TXK, LYST, CARD11, CD247, IKZF2, PLA2G6, ITGAE, VSTM2L, SLA2, CD38, SH2D1B, KLRG1, ITGAL

Column: 41588_2024_1688_MOESM4_ESM.xlsx-Supplementary_Table_4-Unnamed_33
Genes (78): CSF2, CYSLTR1, ITM2C, AHI1, DNAJC1, TMED8, CTSW, TNFSF4, ITGB7, PIK3CD, CCL27, LTB, PTGDR, XCL2, TNFRSF25, LRRN3, CDC42SE1, RUNX2, ALDOC, SLC4A10, TIAM1, C20orf204, TKTL1, SPINK2, LTA, PHF6, DENND4A, TNFSF11, RGS9, GDE1, PRMT9, FURIN, TBC1D31, TNFRSF18, GLB1, RORC, FES, TCTN3, STAM, OTUD5, LAT2, MVB12B, IKZF2, PDE4A, KIT, ADGRE5, GALC, IL4I1, TARS3, CCR4, XCL1, ELOVL6, IL2RA, TXK, GNG4, DMGDH, LST1, SH2D1B, NFKBID, BCAS1, GPSM3, P2RY8, CRADD, TMEM184C, GNA15, NCR3, FNBP1, ATP8B4, PIM2, TMIGD2, CCR6, KMT5C, STAP1, IL23R, HOXA6, TMEM120A, GRAMD1B, LPXN

Column: 41588_2024_1688_MOESM4_ESM.xlsx-Supplementary_Table_4-Unnamed_34
Genes (88): BCL11A, BANK1, TLR10, FCRL5, CD72, CXCR5, ADAM28, SPIB, P2RX5, PRDM2, NFKBID, TCL1A, RNASE6, PARP14, FCGR2B, FCMR, BTK, COL9A3, IL21R, FCRL3, IZUMO4, LY86, TSPAN33, RCN2, GPR18, ANKRD44, TMEM156, CD79B, INPP5A, HLA-DMB, CD22, GNG7, CD37, HSPBAP1, ITGAE, CNR2, SPPL2B, ZNF318, SCIMP, GAPT, SHISA8, TNFRSF13C, DMXL1, PIKFYVE, KDM4B, SHISAL2A, RBM26, BLK, HVCN1, HSH2D, STAP1, EIF2AK3, RUBCN, WDFY4, MGAT5, CYBB, SNX2, SIPA1L1, SP140L, SLC37A1, TMED8, LY9, STAG3, EHMT1, TLR6, SELL, POU2F2, PAX5, FGD2, BLNK, RCSD1, PARP15, C12orf42, TNFRSF13B, BTLA, RBM38, BACH2, FCHO1, MARCHF1, CD19, MS4A1, CD79A, TMC8, ORAI2, COL19A1, FCER2, VPREB3, USP8

Column: 41588_2024_1688_MOESM4_ESM.xlsx-Supplementary_Table_4-Unnamed_35
Genes (89): CYBB, WDFY4, IZUMO4, SIT1, PAX5, PPFIBP2, ZBTB32, AP1S3, NRROS, DRAM2, POU2AF1, BAIAP3, DNAJC5B, HLA-DMB, POU2F2, RUBCN, BCL11A, FGD2, GNG7, LY86, TMC8, BLK, PRDM4, GRAMD1C, NFKBID, ISCU, RBM26, ADAM28, AIM2, MS4A1, TNFRSF13C, BANK1, P2RX5, CD22, ANKRD44, JADE2, ACP5, RPS11, SYNGR2, CD19, TFEB, PHF6, MAPK8IP3, STAG3, TNFRSF13B, EHMT1, HAGHL, BTK, TMEM156, GRK3, NIN, C12orf42, MARCHF1, NCF4, SLC37A1, TMED8, CD72, CXCR5, ORAI2, CORO1A, KDM4B, LY9, SPIB, ICAM3, CD70, ITGAE, SCIMP, AMN, CD79A, HSH2D, PIKFYVE, RCN2, BTLA, CD37, UPF2, PRDM2, STAP1, IRF5, TSPAN33, INPP5A, SEL1L3, FBXO10, SHISA8, FCRL3, KLK1, FCER2, SESN3, PARP15, TBXAS1

Column: 41588_2024_1688_MOESM4_ESM.xlsx-Supplementary_Table_4-Unnamed_36
Genes (86): HAGHL, IZUMO4, DUSP2, POU2AF1, GNG8, TNFRSF18, HVCN1, TASL, IGFLR1, FGD2, PARP14, WDFY4, CNR2, SYNGR2, NFKBID, SLC37A1, SEL1L3, TFEC, CD70, AIM2, LPCAT1, FCRL5, HLA-DQB1, SCIMP, FCRL3, P2RX5, ACP5, ZC3H8, SHISA8, HSH2D, HLA-DMB, BTLA, PHACTR1, IRF4, FCER2, TNFRSF13C, REL, STAP1, GRK3, DUSP22, BANK1, CXCR5, BLK, SHISAL2A, FCMR, IRF5, CD58, POU2F2, CD19, NCF4, TNFRSF13B, NDUFAF8, TCEA1, CD79A, PAX5, CD180, PARP15, PARP9, IL21R, DNAJC5B, TMC8, NRROS, PRDM2, COL19A1, PTPN6, PHF6, SPIB, CIITA, NIN, METTL8, ARHGAP25, ZBTB32, PIKFYVE, TMC6, MS4A1, CD84, TLR10, ATF5, ISCU, VPREB3, HLA-DOA, FCRL2, ESR2, CYBB, KLK1, CD22

Column: 41588_2024_1688_MOESM4_ESM.xlsx-Supplementary_Table_4-Unnamed_37
Genes (70): KLHL6, SEC11C, STAP1, BLNK, TP53INP1, SLC17A9, TXNDC15, MT1H, FCRL5, TXNDC5, TGFBR3L, H2AC6, LIME1, ANKRD28, FKBP11, MGAT2, FAABTP, SYNGR3, JMY, ST6GALNAC4, JCHAIN, SPAG4, MZB1, CRELD2, HERPUD1, GALNT2, WNT10A, SERP1, CEP128, NUGGC, H4C8, RABAC1, ABHD5, KCNK12, DERL3, DUSP5, OTUD1, ZBP1, H1-2, JSRP1, MANEA, FNDC3A, POU2AF1, MEI1, SPINK2, SSR4, EDEM1, ATF5, PDK1, CD38, ERLEC1, LTK, CD79A, H2BC11, SEL1L, TMEM107, FCRL2, TBCEL, PAIP2B, ERN1, MT1F, PIK3CG, USP48, IZUMO4, IFNLR1, EML5, CCPG1, ADTRP, SRPRB, PIM2

Column: 41588_2024_1688_MOESM4_ESM.xlsx-Supplementary_Table_4-Unnamed_38
Genes (92): MS4A4A, TLR2, IL1R2, SPI1, GM2A, PILRA, FCER1G, AQP9, CREG1, CD86, CSF2RA, ACSL1, AMPD3, HAVCR2, C5AR1, CCL4L2, CXCL5, FCGR2A, IL4I1, LILRB4, IL2RA, MMP9, CD163, PIK3R5, CRLF2, IL1B, SLC11A1, NLRP3, ATP8B4, PDE4DIP, NPL, PLA2G7, ZFYVE16, LILRB2, CD68, PLEK, SDS, ITGAX, FMN1, C1QC, P2RX7, MPP1, PHACTR1, GRAMD1A, SLC7A7, SLC43A2, OLR1, LILRB1, MS4A7, NEU4, PIK3AP1, EBI3, CD80, TYROBP, LAIR1, CCL3L1, CD300A, LST1, LILRB3, ABHD12, OSM, PLXNC1, TFEC, GK, DMXL2, IL1A, CTSB, C1QB, SLC2A6, IL1RN, MYO1G, BCAT1, EREG, GPR137B, IL10, HCK, ARMC9, CCR7, C1QA, CCL3, C3AR1, IDO1, AIF1, SLC16A10, MANBA, TTYH2, IFI30, LYZ, SLAMF7, TNIP3, SLC1A3, MSR1

Column: 41588_2024_1688_MOESM4_ESM.xlsx-Supplementary_Table_4-Unnamed_39
Genes (81): OSCAR, CYBB, CCL18, MEIKIN, PLA2G2D, SLC16A6, AK8, AMZ1, SLC39A11, HLA-DQB2, GSDME, HK3, NR1H3, TMEM138, PKD2L1, TM4SF19, CALM3, CD164, PLA2G7, SLC31A1, MFSD12, TLR8, LYSET, HMG20B, CLEC12A, CIRSR, HTRA4, LGALS3, TMEM163, OTOA, NCF2, FKBP15, FAIM, OCSTAMP, ACP5, STON1-GTF2A1L, LGALS2, CTSD, CD300C, ITGB2, SLC25A48, ANKRD1, IFI30, ABHD12, C1QA, NCF1, GM2A, SDS, APOC2, TNFSF15, SULT1C2, MMP9, ADA2, AQP9, MRPL44, CLEC4E, CD68, GRN, CTSS, LILRB4, DCSTAMP, PDE6G, LYZ, CAPG, TREM2, CYB561A3, SLAMF7, TXN, CHIT1, NPL, MS4A4A, ATP1A4, FPR3, PSD3, DNAJC5B, CCL17, LIPA, SNX10, ADAMDEC1, FDX1, ATP6V0D2

Column: 41588_2024_1688_MOESM4_ESM.xlsx-Supplementary_Table_4-Unnamed_40
Genes (93): ARRB2, HLA-DPA1, WDFY4, PADI2, GCSAM, TVP23A, LY75, TTYH2, UBE2F, CCR7, CRLF2, SPI1, PLEKHM3, LSP1, CD80, C1orf162, ASMTL, TSPAN33, GPR157, ST8SIA4, POGLUT1, HLA-DQB1, HLA-DRA, SLC6A12, RHOF, CLEC10A, APOBEC3A, ACOT9, CLEC7A, CERS6, TNFSF13B, SLC5A3, FSCN1, IL2RA, HLA-DOB, GPR137B, CIITA, CMTM6, MAP3K14, HLA-DPB1, LYZ, CD180, VMO1, GNG8, TMSB4X, IL1R2, DCX, CD83, CCL22, RASSF4, HLA-DQB2, CD86, FLT3, CXCL16, BTLA, ETV3, RAMP1, DNASE1L3, SERPINB1, GCLC, LGALS2, TXN, RGS18, KCNE5, HPD, CFP, RASAL1, CYP2S1, ADAM19, TBC1D13, CCL17, SYNGR2, KDM2B, IDO1, IL4I1, TMEM123, LY86, CD74, CLEC9A, EDEM1, LILRA5, PNOC, NOPCHAP1, SERPINB9, LAMP3, AIF1, RNASE6, IFI30, PIKFYVE, NABP1, ID2, C19orf38, CSF2RA
